Gene lists read by software from the paper's tables and supplementary files (Rummagene). Names were converted to human gene symbols, whatever the organism studied; row order is not kept.

Genes (299): PPDPF, FHOD3, HSPA4, DES, RPL11, RPL24, DENND2A, EEF1A2, SEMA6B, CLU, AGL, TRDN, STMN1, COXFA4, CACNA1C, CALM1, BTG1, ADGRA1, EZH2, PGAM1, ENOX1, ATF3, SMIM7, GLO1, NUSAP1, AMOTL1, PDE1C, CHRNA1, HMGN4, RPL39L, SORCS2, UQCR10, HSPB8, PRKCQ, PARK7, SUN1, TMSB15B, LMNB2, NUMB, TNNC2, DIAPH3, RPS6, RPL37A, CUBN, CACNA2D3, MYBPC1, RPL27A, PDE3A, CYP7B1, STARD13, SLC35A3, SEMA3A, RPS15A, RTKN2, TPM1, ABCC5, ATP5MJ, PGM1, RPL12, MXD3, TENM2, APOA1, EGFR, UCP3, CST3, SMC4, RPL3L, MYBPHL, IGF2BP3, OTUD1, SYNE2, LRRC17, PLCB1, PLS3, IGFBP7, RPS13, RPS26, LEUTX, RBMS3, COX7C, CENPF, CDH4, RPS15, CCDC171, LDHA, RPL14, SDK1, TPPP, KIF18A, RPL3, MT-CO3, RPS27A, RPL21, CTNNA2, CYCS, MCRIP1, UHRF1, COL4A1, HMGB1, PALLD, COL4A5, CDCA3, RPL23A, FTH1, ANKRD1, DNAJA4, LAMB1, G2E3, GRB10, VCL, RPLP2, NTRK3, SEMA6A, STC2, SPC25, PENK, RPL35A, COL4A6, SMYD1, NRXN1, NCKAP5, MT-ATP6, AKAP12, WIPF1, CRB1, LDB3, BRCA1, ADAMTS6, AHCY, KIFC1, XIRP1, PTPRM, ADGRL3, MT-ND3, COX4I1, LAMA2, RPS3A, NDUFB10, EIF1, CCDC141, CCND1, OPTN, UQCR11, ARK2C, ATP1B4, GPM6B, PHKG1, SIAH1, MT-CO1, RPS27, COTL1, ABLIM2, OSBPL10, PLXNA4, PTMA, FILIP1L, POLA1, PDLIM5, EEF1A1, SIK1, COX5B, PRKG1, AK1, MMP16, KLHL40, CNTNAP2, PTGDS, MYO1B, CASTOR2, FGFRL1, PAX7, PLCL2, DLC1, JAM3, UNC45B, EDIL3, PLXDC2, SEMA5A, CKS1B, RPL18A, PKP4, NKAIN2, DLGAP2, STUM, ROBO1, NRG1, GATM, DISP1, RPS17, COX6C, CENPE, MSC, MAGI2, MAP3K4, ALK, SVEP1, EYA1, MGP, MDFIC, RPL29, RPS20, CNTLN, CHCHD2, ATP5PF, COL18A1, SPARC, FAM53A, SMC2, LRRC2, SLC4A7, PGK2, MT-CYB, NAV3, MT-CO2, KCNC1, ROR2, TMSB4X, RPL7, FOXM1, DTNA, KCNH7, VIM, RCSD1, BCL2, PDGFA, RYR1, AMER3, RPS14, PAPLN, CBFB, CSRP2, PALMD, MIS18BP1, TPT1, EYA4, PTPN21, SIPA1L2, PLA2G4A, COL4A2, SLN, COL5A1, ATP5MG, UBR3, BAG3, BNC2, RPL23, ASPM, COBL, SMTNL2, CMSS1, ZNF106, HMGB2, DNAJB4, CNKSR2, HSPB9, BBS5, PPIA, TRIM71, RBFOX1, UQCRQ, TNNI2, FILIP1, GAPDH, MEGF10, TCAP, USP25, LMO7, KCNMA1, ATP5ME, RPS11, MYL1, KCNQ5, CREM, RPS10, LOXHD1, RPL26L1, RPL6, UBE2U, KCNB2, RPS8, RPL37, RPL15, SMPX, NEXN, RPLP1, ASPH, TPI1, MCPH1, RPL17, PKLR, FRY, TNNC1, TOP2A, BTG2, LAMA4, PHKB, SOX8, RPS27L, TRIM59
Column: ADVS-9999-e78534-s001.xlsx-Supplementary_Table_2-Unnamed_2

Genes (854): ACTB, LRRC17, ITFG1, KMT2E, IGFBP7, RPS23, SLITRK4, CHRNA1, HMGN5, UEVLD, CFL2, CHD7, GAPDH, NFATC3, SLC37A4, SEC61G, SLC20A2, SLC25A12, EIF3M, MGP, HNMT, MT4, BBS5, DEPTOR, ASPH, NBEA, POMP, PPP3CA, FAM135A, TCF7L2, PHF5A, EIF1, EGR1, ZFAND3, ARL6IP5, AOX1, MFGE8, HSD17B12, BCL2L10, SIK1, AK1, UQCR10, MT-ND3, MTR, HDGF, TOMM5, SETD5, FTH1, TRPS1, PDZRN3, NAV3, WWP1, ATP5MK, SMYD1, CUBN, NDUFV3, NDUFB8, VTI1A, TRIM63, DYNLL2, NDFIP1, RPL22L1, PSMB5, PENK, PDLIM3, DMD, SLC4A10, HMGB1, SLC43A2, GPX3, COTL1, LRIG1, PPP1R3A, ATP5MC3, C1QTNF3, RBMS3, TOMM6, ZNF407, SLC16A9, ATP5F1E, CKS1B, AP1S2, SRL, PDE7B, PHKG1, PLPP3, EEF1A2, PSMA1, RYR3, LRRTM4, TLE4, CNTFR, TEAD1, DDX3X, RBM38, EIF5A2, SH3PXD2A, RPL27, FKBP5, ATP5MC1, POU2F1, RYR1, BCAS3, PSMA7, RPL10A, CD81, ZFAND5, UBE2U, VGLL4, ERH, SON, ADD3, GPHN, POSTN, PGAM1, ALPK3, PARD3B, COL3A1, RPL15, PFDN4, DPF3, RETREG1, STUM, RPL32, ZNRF1, ALYREF, RPS27, COXFA4, HTRA1, RPS10, CLCN1, ACYP2, USH2A, TMEM131, RPS11, HSPA8, NDUFA8, KIAA1217, SLC44A1, PDE3A, EPB41L3, RBM24, RPS3A, DCN, FAM53A, TBC1D4, MYBPC1, MYLK4, VDAC1, SEMA3C, PEBP1, DHRS3, MBNL2, NRXN1, GNPTAB, RASA3, UQCRFS1, GATM, CALM2, PPARGC1A, PRPS2, TPM2, FBXO32, CALD1, PIK3R1, RPL35A, UBB, MCL1, LMNB2, THRAP3, MID1IP1, TPM1, SRSF5, CDKAL1, TCEA3, ARHGAP28, SATB1, HSBP1, MIB1, MYF5, RPL9, RPSA2, EYA1, PHIP, CADM2, NPM1, ACTN2, PCNA, HSPB9, JUN, FOXP2, SSR2, ID1, CHURC1, TRAK1, EML4, TMEM117, KLF12, DENND4A, MRPS21, TENM3, ARID1B, RPL3, COX6C, ITM2A, NRGN, PGK2, QKI, PLA2G15, RHOA, SERF2, PLIN4, PDE4DIP, CKAP2, RBMS1, RPS21, ZMIZ1, TTN, SMTNL2, HSP90B1, DNAJA4, OLFML2B, ARPC4, TMSB15B, MYOM2, HS3ST5, FILIP1, DDA1, SAT1, RPL35, HINT2, SNRPE, TBL1X, LDB3, ANK3, RPS16, TMEM201, EEF1B2, NFIB, SEMA6D, IRS1, EIF2S2, PEX5L, ESRRG, NUDT16L1, SLC25A3, NDUFB4, GHR, DAG1, HLCS, URM1, XKR4, RPL38, RPL7A, RPL29, MED13L, CDO1, MYPN, HEY1, GRB10, MLLT10, SPTBN1, RPS27L, SLN, RPS14, JPT1, NDUFB2, RBFOX2, ARMC8, EIF4A2, DDX5, ATP1B3, RPL12, TMEM182, PMP22, CA2, RPLP2, RPS13, RPL18A, CHSY3, EIF5, PHTF2, HSPA4, CALM1, MAPK4, PRDX1, ENOX1, GPX1, HMGB3, CTBP1, H3-5, APOA1, FILIP1L, NDUFS7, SIM2, FKBP7, SORCS2, CACNA2D1, PNRC1, PIGBOS1, ROMO1, SLC25A29, PPDPF, DSTN, DLGAP2, PALLD, CDH4, TRDN, ESYT1, ATP5F1C, TPPP, NDUFC2, MEGF10, H3-3B, RPL7, MANF, RPS27A, CTSV, GLO1, ARB2A, COX7A2, ALK, ADAMTS6, NLGN4Y, EEF1D, STMN1, SNRPF, SAR1B, ZNF106, RORA, MOCOS, IL15, CRYAB, TMED10, MICOS10, HSPB8, MT-ATP6, BTF3, NSA2, MLLT3, KCNC1, AHCY, TMOD4, FIGN, ACTC1, FKBP4, ANAPC16, CLASP1, RPL39L, CRY2, CEBPB, S100A6, HMGN4, KCNH7, SNRPD3, SOBP, VCP, ATXN3, NACA, RPS26, NTMT2, ENAH, RPLP1, ROBO1, KCNJ2, DTNA, SNRPD1, ASB2, RPS17, NMRK2, RPL22, HERC4, KLHL29, CLU, GLS2, LRRFIP1, C4orf54, RPL23A, AMPD1, AUH, YBX1, ALDH1L2, NDUFA13, RPL36AL, MYL1, SORBS1, TRIM55, GNG11, VDAC2, OPTN, PTPRT, TRIM2, SUMO2, KCNE2, PTPN21, CPEB4, RBM20, G2E3, PTPRD, ANK2, LDHA, CAMK2D, G0S2, DES, IFITM5, EIF3F, KHDRBS2, UBL5, HIPK2, RPS2, TCAP, SOX6, SETD3, ERBB4, MT-CO1, RPL30, PFKM, TNNI2, UBA52, EEF2, MMP16, TPP2, ITSN1, SELENOW, DYRK1A, NAP1L1, NEXN, GADL1, ATP5ME, ADAMTS20, PHKA1, TET2, H2AZ1, MLIP, RPS3, SLC4A4, SLCO5A1, HNRNPA1, RPL6, CHCHD2, AFAP1, ROR1, RPS24, UCP3, SYNE2, MTMR7, COX6A1, HECTD2, ROCK2, CUX1, SESN1, UQCRHL, KLHL31, OTUD1, CASK, MT-CYB, SPARC, ADK, RPL34, FOXO1, FLRT2, RPL17, STAG2, PLEKHG1, ARHGEF7, PLCB1, COX4I1, COBL, RPL37, BRD10, MYOM1, CDK1, ME1, SLC25A30, MTSS1, MATR3, PCDH7, FKBP3, VCL, RPLP0, EIF3H, CNTNAP2, TMEM258, PRKACB, ATP5MF, ANO1, DST, BZW2, RPL23, NRG1, CASQ1, ATF4, PTPN4, RPL26L1, GPCPD1, USP15, HSPB1, WWOX, MSTN, CACNG1, PAG1, KLHL24, RPL24, NRIP1, ARL6IP1, CTNNA3, PHB2, FYN, PLEKHA5, EYA4, HERC2, NDUFB10, ADGRL3, RPS6KA3, RPS7, CASQ2, CAP2, PFKFB3, CTSC, RPL5, KIAA0232, DIAPH2, VIM, RICTOR, LNPEP, ATP5F1D, MSI2, REV3L, COL5A1, MYBPHL, TNRC6B, MT-ND4, RAVER1, CLIP4, PABPC1, SVIL, OSMR, CASTOR2, YBX3, PRKN, SACS, SMTN, MICAL2, POLN, RPL4, ATP5PF, HDAC9, AGAP1, SPRY2, BIN1, EML1, EDF1, ATP5F1B, LIMCH1, PDE10A, XIRP1, ATP6V0C, EIF3E, FBRSL1, DDIT4, UQCRQ, RPL36, NTRK3, MEF2A, KPNA2, RSRP1, ZNF608, RBFOX1, DCUN1D4, MT-ND2, PARK7, NCOR1, LEUTX, DIP2C, TIMP3, EIF4EBP1, EGFR, CELF2, CHAC1, ADGRA1, RCN2, SETBP1, SOD1, PKLR, PRKCQ, KLHL40, PTK2, ATP5MJ, MYOD1, TBCA, TRIO, NFATC1, BTBD9, TCF12, RPL11, PTGDS, ZEB2, RASGEF1B, RPS15A, RPL19, TPPP3, RPL14, RPS12, ZNF706, PAN3, RPS28, MYOG, COL4A1, KHDRBS3, SLC25A4, PTTG2, OLFML3, FHL1, PHKB, DCLK2, CIAO2B, COL4A5, MAP4K3, TXN, ATP5PB, MSC, GPI, CSRP2, SVBP, EVL, STARD13, TNNT3, PPIB, UBR3, PDE8A, METRNL, TAFA5, ERC1, MYL12A, PLXNA4, KIFC1, NDUFS6, RPS4Y1, PPIA, TPT1, TEAD4, AKAP6, SSR3, DUT, MEF2C, POLR2L, SGCG, ZFP36L1, RPL8, SRBD1, CDC73, AUTS2, ADGRL2, ATP5MG, RAN, THSD7B, MT-ND1, CAPN3, RPS20, ATP5PD, NDUFA1, NDUFB6, RACK1, UQCRB, SYPL2, PLCL2, MT-CO2, KCNMA1, SMC2, NME2, PRDX3, COX5A, EPB41L2, BNC2, USP25, CCNB1, UQCR11, PTPRM, ADSS1, TDRD3, ZNF593, CRB1, EIF3K, PARD3, ROBO2, BAG3, GCLC, ARHGAP10, MRPL51, TOMM7, TMTC2, AGL, RDX, PGM1, PRKCE, CEP85L, SEMA6A, ARHGAP29, REEP1, MT-CO3, PPTC7, TLN2, PPM1L, FNBP1, SLC25A6, DDX17, GRAMD4, ZCCHC24, SIAH1, HMGB2, LBR, SERBP1, TUBB4B, PSMB4, CFD, APLP2, TBX15, IFT20, NCKAP5, HIBADH, OBSCN, BCL6, HSPE1, UBXN4, ARPP21, GADD45B, MAST4, ANKRD61, NDUFB5, MAP3K4, COX7C, MUSTN1, HSP90AA1, RPL27A, NREP, RBM33, SMARCD3, TNNC1, SMG6, NR4A3, TOMM20, EGLN1, ROR2, PDE1C, COX5B, FERMT2, FKBP1A, MRPL57, CEP350, CST3, DBI, RPS29, RPL21, FOXG1, ANKRD1, BEGAIN, CYCS, FRY, CTTNBP2, TNPO1, ATXN7L1, DUSP1, NDUFA12, KMT2C, PPFIBP2, PDK4, ANKRD10, CLOCK, TMT1A, CRIM1, TPI1, ST6GALNAC4, MPC2, KCNQ5, RPL13, ATP5PO, COQ9, GSN, KIF1B, NDUFS4, PTMA, LRRC4C, GAB1, MIF, MT-ND6, RNF144B, PTPRG, PDLIM5, BTG1, TMEM38A, TNNC2, ASPM, DNAJA1, RNF150, GPD2, HDAC4, WNK1, NIPSNAP2, BIRC5, RPL3L, AGTPBP1, RPS6, GPR157, SNX17, MCRIP1, CNPY3, THSD4, NDUFV2, RPS15, RALY, EGF, ATF3, THBS1, RPL37A, HSPA2, C1QBP, B2M, ULK1, MRTFA, AMER3, FABP3, LAMB1, NFIA, TINAG, JPH1, RPL31, NRAP, SLC44A3, CRIP1, FHOD3, CDK2AP1, COL4A6, SGCD, PKIA, TMSB4X, DYRK2, RPS8, RB1CC1, ATP1B4, LARGE1, CREB5, MXD3, TSPAN7, AFF3, RREB1, COX7B, CCDC91, SNRPN, MT-ND5, RIMBP2, EEF1A1, CDH13, TTC7A, MRPL12
Column: ADVS-9999-e78534-s001.xlsx-Supplementary_Table_3-Unnamed_2

Genes (675): ATXN7L1, KCNIP1, GIGYF2, FANCD2, MOCOS, MRI1, RPL6, BAZ1B, DBI, TDRD7, SFT2D1, CCNY, ZDHHC14, S1PR1, CTSB, MOB1B, TNFAIP8, PSME4, RC3H1, EPB41L2, EPC1, RPL35, ARSB, DARS1, TNNI2, DENND4A, IQSEC1, NEDD4, RPL7A, RPS28, ALOX5AP, BLVRA, PCMTD1, SLC2A13, EHMT1, DDX3X, ROMO1, CCNL2, TLR7, VRK2, SGF29, RPL31, VPS35L, KIAA0232, COTL1, CHN2, MYH9, SELENOW, DOCK8, UBXN4, SBF2, ATP5MK, KCNB2, EEF1A2, VGLL4, ANKRD44, GPX3, EEF1D, NCK1, PTCH1, ATP6V0C, HEATR5B, RPL39L, FARS2, WWP1, YTHDC2, EEF2, TMEM131, CTBP1, FOCAD, MT-CO1, KIF2A, NR3C1, CPEB3, PDE7A, PTGDS, RPS21, PRR5, DIP2A, ITGAV, KIF15, RPL8, RPS6KA5, USO1, CARMIL1, MAPK14, BCL11B, TRAT1, ATP5ME, STAU2, RPS2, ATP5PO, WDFY4, CST3, CCL5, RICTOR, BTF3, NFKBIA, TBL1X, ARPC3, TPT1, IL18R1, ADK, FILIP1, CACNB2, DPP4, RPL37, RSRC2, ABCD2, COX7B, NMRK2, ARHGEF12, COX7A2, SLC16A7, SERF2, RPS7, TBC1D5, P2RY6, B2M, POT1, ITM2A, NCKAP5, HNRNPH1, RASA3, PFDN1, RBMS3, BTG1, CCT6A, LAMP2, XCL1, EIF4EBP1, RPS8, UQCR10, CTSV, UBR3, RBMS1, CENPC, GSAP, TMSB4X, VSIG4, MT-ATP6, NAV3, LY86, ITGA1, MAN1A1, CTSK, CD44, DNAJA4, RAC1, NDUFA13, MRPL54, EML4, HIPK2, ESYT2, ERCC6L2, SNTB1, NDUFC2, ADAM12, FBRSL1, SMC5, RPL4, KCNMA1, TNRC6B, UBB, PFDN5, PACRG, TOMM7, PCF11, FOXK2, TTN, DNAJB1, RAVER1, EIF4A2, NCOA7, MPEG1, PLTP, ITSN2, RPS16, TOMM6, RPL26L1, LNPEP, RPL38, BAG3, ROCK2, TPM1, DGKH, HGF, ANO4, RAPGEF6, RPL27, CSTF3, TMEM258, MGAT5B, LPP, KCNQ5, SPP1, SYT1, SH3BGRL3, IGF1R, ATP6V0A1, RPL10A, BTF3L4, SPOPL, NSD3, TENM3, EEA1, RPS15, ATP6V1G1, COX5A, ARPC1B, MRTFB, TBXAS1, RPS29, HPS3, RPS6KA2, PDE7B, AKAP6, NPM1, STIM2, YWHAQ, ATP5PF, MT-ND6, JUND, CLU, RPL24, RPL15, PRKN, LHFPL1, PDE4D, NEURL1, RPL21, CRIP1, RECK, GNG5, MSH3, MSRA, AUH, PABPC1, ARHGAP24, POLK, LRCH1, TALDO1, PRP4K, UBE2V1, ATP5F1D, DDX17, EIF4G3, TRIM25, UBR2, TCAP, NME2, SRSF5, PRKCQ, PIK3C2G, MAD1L1, GAPDH, MED13L, SPCS3, ESRRG, SKAP2, RPL18A, HMGN5, SLC38A2, TANC1, PREX1, BRWD3, TRIO, MED29, GAB1, RPL17, ATP5MC1, SQSTM1, CEBPA, MYL1, ZNF280D, RPLP1, ECPAS, SRSF6, DNAJA1, RPS3, CTDSPL, RPL32, RACK1, EPHA3, SLC27A6, RPS6, FTH1, RPLP0, PTEN, FTO, LY75, ARHGAP18, MAPKAP1, ME1, METRNL, TOP1, CSNK1D, RPS11, LGMN, ZFPM2, ROCK1, ABHD12, HSP90AA1, ST8SIA1, PLBD2, RPL13, MTFR2, LRRC8D, CCDC171, PARD3B, RPL5, DCUN1D1, SUMO2, NACA, HERC1, CYTH4, CMIP, NBAS, NEDD9, DEPDC1B, MEF2C, GBE1, TPI1, MRPL23, C12orf57, MRPL57, PNISR, RPL23A, RPS12, MARCKS, SLA, ANP32A, TBC1D4, PCSK2, NSMAF, FAM219A, ATAD5, SFPQ, RPS15A, OSBPL3, XPO1, TFEC, STMN1, VPS41, RASAL2, CCDC88C, TPPP, HNRNPH3, SESN3, RPL35A, TBC1D1, SRP14, TRAPPC8, HSPA4L, CDK13, PTMA, TBC1D30, VIM, WWOX, RXFP1, TSC22D4, CHORDC1, ADD3, PPP3CA, EXOC6, GBF1, YBX1, ZMYM2, RAB10, COX4I1, KANSL1L, SNX13, COX5B, RPL36AL, F13A1, CBLB, HSPA2, TOMM20, RPS26, HIVEP1, CAMK1D, SLIT3, BRD10, ICOSLG, KLF12, H3-3B, DSTN, PTPN6, CLNK, CCDC88A, TNNT3, KAT6A, CREB5, HMOX1, PKLR, NTNG1, RHOA, MAPK8IP3, TNNC1, CPEB2, HERC2, TNNC2, ATP5F1E, WAPL, WSB1, AP1G1, MT-CO2, LBR, MYL6, MT-ND3, USP15, CD8A, IL31RA, SRGN, RPSA2, PCGF3, SLC6A6, FKBP1A, PPIA, SON, SPTLC1, RAB6A, ACTB, CYBA, TNPO3, SLC2A9, CDK17, CDC73, TRPM1, OGDH, PBRM1, ZEB2, CHST2, RPL30, FER, U2SURP, DYNC1H1, EEF1A1, NDUFB2, ZNF608, RPL7, CASK, NPAS3, DICER1, RPL23, UBAP2, TESK2, WDR7, NDUFB10, GCC2, ITGB2, ARB2A, CALM2, RTN4, CSDE1, RPL19, TBL1XR1, HNRNPDL, TLN2, ATP5PD, RPS27, SHISA5, LAMP1, ADAM10, HEXIM1, ZNF618, RNF150, GNAQ, ZFYVE28, COX7C, BCOR, RPS23, SECISBP2, KIF1B, AGFG1, ADGRG6, KLHDC1, CDKAL1, RPS10, ARPC4, ATP13A2, LRRFIP1, CCL26, CMSS1, UBAC2, OAZ1, PHTF2, RSRP1, TTYH3, DISC1, PLA2G15, STAG2, KSR1, NRP2, DIAPH2, STK24, QKI, ATXN10, COLEC12, NRK, CD74, LRRN3, FAM53A, SCAF8, MT-ND5, ANKRD10, PPIL2, RPS20, ACP5, FGD4, PLIN2, SAT1, PDXK, CD63, MT-CYB, RPL36, VPS26A, PBX1, RPL12, VCAM1, RBM3, SNX17, NIPSNAP2, RPS3A, NAP1L1, SNRPD1, RPL14, RNF220, HNRNPA1, ITSN1, EEF1B2, CALM1, HSPD1, SLC37A4, TOX, UBASH3B, PTPRC, WDR41, MGP, MED27, BTBD9, CHCHD2, UBP1, RB1CC1, PSAP, OXR1, GPCPD1, PDE8A, RPS14, CELF2, SKAP1, KCNT2, KMT2E, CSF2RA, RAC2, ATG2A, SEMA4D, NEU3, MYO1E, NSA2, PNPLA3, ATP5MC3, PPIB, GLCCI1, PIK3R1, AK1, IQGAP2, EDF1, CDC14B, NAAA, FYB1, PPP1CB, MT-CO3, SATB1, ARID1B, OSTF1, FAP, UBA52, ZNRF1, THADA, ZMYND8, RPL9, ATF7IP, KIAA1328, NDFIP1, RPL22, BAZ2B, RPS4Y1, APC, DAPK1, EIF1, UBL5, FOXN3, THSD4, TTBK2, STARD3NL, TMTC1, HSPH1, HSPA5, MERTK, PNRC1, LDHA, RNF38, LY6E, MRPS21, CHD9, PPIP5K2, RRBP1, HMGN4, GNLY, NRIP1, PRKACB, SLC66A2, FNBP1L, MYL12A, JUN, DAD1, KLF3, SLMAP, HSPB9, CYRIA, STXBP6, PDGFC, FCHO2, RPL34, ARHGAP12, COX6C, ATP8B4, HSPA4, CD3D, DRAM1, RAF1, DCAF6, DDX5, DCLK3, PSTPIP1, MBOAT1, RPS24, ZNF706, SCAMP1, RPL27A, RPLP2, SPRED2, FBXO11, NR3C2, EIF3E, HSPA8, SCARF1, RPS27A, MT-ND1, SLC43A2, DOCK4, ATP5MG, ARHGAP10, RPS17, GEN1, CNTN1, RPL37A, PTPN1, RPL11, SMG6, PLCL2, NDUFA1, CCND1, FNBP1, RPL29, MCTP1, NCOR1, RPS13, BSG, INO80, HIPK3, ARPC2, COX6A1, ITPR2
Column: ADVS-9999-e78534-s001.xlsx-Supplementary_Table_5-Unnamed_2

Genes (178): ISL1, PDCD6, PRICKLE1, BMP4, METTL5, HSPA9, EIF2AK2, NELFB, XRCC5, PEF1, CYP26C1, PHF19, UFL1, SEMA6C, KITLG, KLHL12, BATF, MAPK3, PAX2, TCOF1, SOX21, NRG1, TBX1, RET, FOLR1, SRF, SEMA4D, RBPJ, HOXA7, HAND2, HES5, METTL3, SOX11, RADIL, MTF2, NOLC1, PTPRC, MSI2, NKX2-5, ERBB4, LBH, GDNF, ACE, NOTCH1, CDH2, LRP6, SEMA4C, NFE2L2, SEMA4G, BMP7, SMO, JARID2, SOX6, KIT, ESR1, SEMA3E, BMPR1A, TBXT, TBX5, SMYD5, EDNRA, WNT7A, LAMA5, EDN1, GPM6A, EFNB1, JAG1, PUS7, PSMD11, EXT1, MEF2C, EDNRB, FN1, MLLT3, PTN, FBXL17, FOXC2, TCF15, SFRP1, LIF, HIF1A, WNT3, RBM24, SETD2, FOXO4, SHH, ABL1, FGFR2, HMGA2, LMBR1L, SEMA7A, SOX5, SOX10, NRP1, SOX9, NSUN2, TAL1, FGF2, EDN3, HOXB4, YAP1, MYOCD, CDK13, SOX18, ZFP36L2, ITCH, SEMA4B, PDGFRA, FZD1, RUNX2, SEMA3C, GREM1, CORO1C, WNT3A, PITX2, SETD6, ANXA6, YTHDF2, PHOX2B, OCIAD1, MEOX1, GATA6, SHC4, ALX1, RDH10, TGFB2, CDK12, NRP2, SETD1A, TBX2, PUM1, SOX8, ALDH1A2, CTNNB1, SEMA3D, CITED2, SEMA3B, GATA4, SLC4A11, TWIST1, KRT18, HES1, SEMA3A, HESX1, OVOL2, NUDT21, REST, PWP1, HTR2B, FRZB, ARB2A, SEMA3F, GSC, TP63, SOX17, SEMA6D, TAPT1, WNT8A, CHD2, ESRRB, DHX36, HNRNPU, LIN28A, SEMA6A, PHF5A, STAT3, MSX1, PHACTR4, EPCAM, NRTN, KBTBD8, PRKDC, SEMA5A, KDM3A, SEMA6B, SEMA5B, SEMA3G, OSR1
Column: ADVS-9999-e78534-s001.xlsx-Supplementary_Table_6-Supplementary_Table_6_Gene_set_related_to_stem_cell_differentiation_GO_0048863

Genes (175): E2F6, MAFB, ZBTB33, BBX, TAF1, KLF7, HLF, SUZ12, NFYB, MYF6, KLF5, NFE2L2, MEF2C, ELK3, KLF9, HDAC2, CREM, MXI1, BACH2, FOXJ3, RREB1, ZNF639, REST, RCOR1, ETV5, BOLL, FOXP2, MTA3, SMARCC2, RARB, RFX2, REL, CREB1, FOS, CLOCK, SREBF1, ZBTB7A, ZBTB49, PAX2, TAF7, BACH1, XBP1, SMAD3, CTCF, RB1, SUPT20H, ELF1, HOXA3, MNT, ATF4, BRF1, ZNF335, AHCTF1, NR3C1, MITF, HES1, PPARA, NFATC1, E2F5, IRF2, SOX5, NFE2L1, STAT3, MAFA, NFYC, NELFE, SOX4, ZFP64, RFXAP, MYCN, YY2, NFIC, MAF, ATF1, RAD21, SP2, JDP2, EGR1, TET1, OSR2, ELF2, TEAD4, FOXP1, XRCC4, ETV1, AR, ATF3, MEIS1, TGIF1, TCF7L2, POU2F1, HOXA6, SMARCB1, MEF2A, NFYA, SOX11, GTF2B, ETV6, CUX1, GABPB1, KDM2B, MYOD1, NR2C1, NR2C2, MYC, TCF3, PPARGC1A, JUND, NF1, FOXN3, CREB5, RBBP5, KDM5B, ATF7, EZH2, E2F4, NR2F2, ZNF143, SOX8, SOX6, ZEB1, JUN, KLF13, GTF2IRD1, E4F1, UBTF, YBX1, PBX3, E2F1, RFX3, SREBF2, ZNF704, KLF15, SMAD5, KLF3, MYOG, SRF, TFDP1, SMAD9, SMARCA4, RFX5, ZNF423, ZFX, SP4, KDM5A, CEBPD, HIF1A, DNMT3A, NFIL3, MAFF, KLF6, MEF2D, EP300, ARNT, MYF5, BPTF, GABPA, CEBPG, FOXO1, HSF2, TFDP2, SP3, ZNF148, TBX15, ATF2, HOXA5, ZNF384, BCLAF1, ZMIZ1, CEBPB, BRCA1, MAFG, CHD2, MAFK, DEAF1
Column: ADVS-9999-e78534-s001.xlsx-Supplementary_Table9-Supplementary_Table_9_Three_gene_sets_were_integrated_to_identify_transcriptional_factors

Genes (28): UNC45B, ZFP36L1, HSPA8, HSP90AA1, ATP1B4, BAG3, BTG2, DNAJB4, OTUD1, DNAJA4, MCL1, RAVER1, JUN, DES, HSPB1, CHAC1, HSPB8, HSPA2, RSRP1, HSPA4, HSPB9, JUND, OPTN, KLHL40, DDIT4, CREM, DNAJB1, CHCHD10
Column: ADVS-9999-e78534-s001.xlsx-Supplementary_Table9-Unnamed_2

Genes (667): RAB10, PKLR, ARID3B, MLXIP, DNAJB4, WBP1L, MBNL2, SMARCA1, CD63, WWTR1, GGPS1, RCSD1, CD81, BPGM, NUP98, BTBD10, FOXN3, RLF, SEMA6D, DYRK2, PPARGC1A, NR1H3, PRPF38A, DPF3, SNX12, DNPEP, COX4I1, SERINC1, PPP3CA, UBE2W, CEP85L, RUNX1T1, FBRSL1, CACNG1, SAT1, EEF2K, SLIT2, LEPROTL1, CEBPD, PGF, FBXW7, SRSF1, TENM3, ARID2, CPEB3, HDLBP, EIF4EBP1, PPP3R1, EYA1, PALMD, SMARCA4, CNIH1, HSPA4, TCEA2, SIAH1, VCL, SESN1, RASSF8, STOM, CHAC1, RARB, DDX59, FRMD5, PGAP2, ZBED4, ABCA4, AK1, MEF2D, FUBP1, TFEB, MIEF2, OTUD7B, AZIN1, LIFR, FAM181A, PFDN1, TENT5A, NT5C3A, REEP5, RBM24, CREBBP, ZMYND11, GRB2, KDM7A, PTPRS, CXXC5, TPM1, KCNJ6, BTG2, ATF3, ST6GALNAC4, CPS1, EXOC6, HAX1, TENT4A, SLC20A2, ESRRG, UPF3B, ENO2, FNIP1, CAMK2D, TSPAN12, FKBP5, TRAF6, SDC2, DNAJC10, DOCK4, EGR1, MBOAT2, ZBTB34, DNAJB1, ESYT1, CEPT1, MADD, BMI1, CLCN4, ESCO1, PSMD3, ZMIZ2, SUGT1, FHIT, MAPRE3, YWHAH, JUN, CHTOP, MCL1, USP14, ABL1, GALE, TMX2, PRKG1, HK2, PPARGC1B, TBCC, RNF7, TSPAN13, DDIT4, NREP, CCDC47, CTNNA3, KLHL3, ZEB2, SLC25A25, KLHL40, CRY2, ABRA, CHGB, CREM, NRXN1, SSR3, SSU72, TNIP1, SLC16A9, CALM1, BEST3, KMT2C, CHPF2, RAB40B, OPTN, PPP6R3, KLF13, ARHGAP17, IFT74, TPP2, LPP, CSPP1, PBXIP1, TNFRSF11B, CLK4, FSTL1, SKIC8, FBXO45, ZFAND2A, DUSP1, BACH2, NEK7, MAPK9, NRIP1, ENG, TPT1, ZZEF1, ATXN3, ZCCHC24, TNNC1, TMEM200B, HPS5, MSL1, NUDT9, FZD2, AKR1B1, DYNC1H1, MBP, PODN, RAI14, UBE2B, ARID5B, MAP7D1, CDC42, CRAMP1, PAN3, SAMD4A, TCEA3, LDB3, ABHD13, RREB1, SIK3, FAT1, TLE4, MAFK, TSC22D1, MCAM, HSPA2, RRAGC, STK11, CNKSR2, SRL, ATF7IP, SPOPL, PLEKHA5, DIPK1A, DDX3X, UBE2O, BCL7A, PDK4, SVIL, MAPK8, LARP4, FOXK2, RNF14, VPS37A, CCN1, EVI5, RAD54L2, TNRC18, UBR4, CACNA1C, ZFP36L1, CARNMT1, RNF150, SARNP, PKIA, GPCPD1, SCN2B, RAMP2, PLCL2, SETD7, SAR1B, UBE2H, TPPP, DNAJB5, SGCB, MED27, GNAS, SLC35F5, MAFG, STX18, MYH10, FAM13A, TMEM41A, ZMYND8, BCL6, LAMP2, DARS1, TTN, GAPDH, MCRIP1, THOC2, EIF4G1, REEP1, RALY, SLC2A12, PRDX1, ARHGEF7, MICAL3, ZMPSTE24, SGK1, ANKRD9, PDE4D, PWWP2B, NEK6, ORAI1, PDLIM5, NOLC1, TMEM41B, PDLIM3, EIF4A2, NPR3, INTS6, PIAS1, KMT2E, USP13, PIK3R1, OTUD1, ARRDC3, DYNLL2, CADM2, PTER, MYOM2, FBXO32, MID1IP1, MAFA, GIPC2, TEAD1, UQCRC2, TMCC1, ABCC5, PAF1, CNN3, DERL1, LAPTM4A, PLCD4, LONRF1, USP19, ASCC1, BAG3, PTRH2, ANO8, ITGB1BP2, FNDC3A, DDX5, ZSWIM6, ZNF827, WAC, GADD45B, RILP, SMU1, EPDR1, HACD1, TBPL1, FOXP1, SYS1, LYSMD4, HPS3, PABPC4, ZMIZ1, UCP3, TMEM255A, KSR1, FOXO1, IRF2, PPM1D, MED26, MRAS, BMAL1, APBB2, PIGK, ARL6IP5, MAFF, TEAD3, KLHL29, RSRP1, PCM1, TSPAN7, ANKRD12, ZC3H7A, RBPMS, ABCB8, TMBIM4, TADA1, PDP1, MAP4K5, EYA4, LDHA, ARHGEF12, JPH3, RHOQ, SLC43A2, UBE2Q1, EIF4B, GGA1, BHLHE40, ADRM1, KLF6, CRKL, CASQ1, KLF9, TOB1, SRPRA, ANKRD1, PDE7B, HTT, TCAP, TMCO1, ZHX2, LSMEM1, PNPLA2, RBM20, PER2, NCOA2, G0S2, IL6ST, HDAC9, RAB33A, BRD2, DNAJB2, SUPT6H, BIN1, TNFRSF21, UBAP2, SGMS2, BAP1, RIC1, TNRC6B, ANKRD28, TGFB3, SLC9A1, PTP4A3, MRPL2, ARPP21, TTC19, CTSB, MAST4, TNNC2, DNAJA1, RNF103, NMRK2, SERP1, SPTY2D1, GIGYF2, LAMP1, NR4A3, TBX3, PRKRIP1, PXN, PLAGL1, DUSP10, PLXNB3, SAMM50, RHOBTB3, NEMF, LRRTM3, DNAJC25, SREBF2, FKBP1B, HDGF, NHSL1, ANO1, SRPK1, CASTOR2, TACC2, ZDHHC8, GTF2A1, SYNPO, HIPK3, CLCN1, PKNOX2, PPP2R2D, PFKFB3, USP2, FHL2, PRNP, DES, HDAC4, ERBIN, SCARB2, SYNE2, FHL1, SMAD1, ARHGAP26, GNS, XPO1, SCAMP2, MAF, SAMD8, RRAD, YWHAZ, METTL21A, MPDZ, VPS16, YPEL1, MYLK2, GULP1, SMIM7, INPP4A, FABP3, TRIM63, USP15, HSPD1, INSIG1, CDC34, KHDRBS3, GHR, MED13, ATOSA, FAM76A, BCAS2, ATP6V0C, ZNF335, SLC45A1, RBMS2, EMC2, ATXN7, SPATA7, EMC7, FAM219A, DAAM2, RAD23B, MTUS1, HSPA4L, RBM3, CMSS1, HSPB1, PFKM, TGFB2, MYBPHL, EIF5, SLITRK4, NAA30, SLC2A14, AGO2, CA9, STK38L, HSP90AB1, YPEL2, DNAJA4, JDP2, SESN3, SIM2, SARAF, IRS1, SAMSN1, CTDSPL2, TOM1, IGFBP3, DTNA, TANK, KPNA4, MTIF3, SIK1, NBR1, RNF38, OBSL1, YWHAG, KIFAP3, FAM3C, LINGO1, PTK2, HAPSTR1, YIPF6, IGF2BP3, ATP1B4, TRIM71, WTAP, PMS1, FBXL20, MECR, SPRED1, TIPARP, CLCN3, FHOD1, SURF4, BRD10, SPTBN1, CALM2, MMP24, BZW2, KCNMA1, SPRY2, DNAJC1, MAPRE2, STON2, KCNB2, ABCF2, CNOT4, COBL, HDAC7, SRF, MSTN, KCNN2, CTU2, RNF19A, AGTPBP1, PSMD11, CALD1, USP7, ID1, FMN1, JUND, PLA2G4A, LPAR6, PPIL4, PPIL2, MXD4, SETBP1, PCYT2, ERRFI1, BCAR3, MTR, UBQLN1, MFGE8, SLC16A7, STAT5A, FOS, VPS37B, STAG2, BNC2, OSBP2, ADCY2, GTF2H1, KLF15, SLC37A3, DST, DNAJB6, MAFB, RAB11FIP3, CDKL5, PDE4B, NFIL3, ELL, SLC16A3, NYX, SLC13A3, OGDH, TBC1D1, NLRC5, BMPR1B, ASPH, HBEGF, RNF144B, AMD1, RTN4, FEM1C, NFKBIA, HSPA8, USP9Y, SPTB, NFATC1, HSPH1, PRKCQ, ITGA6, NR3C1, ANXA6, SMYD1, TBCA, B3GALT2, DPP7, PDE10A, RHOBTB2, IFRD1, CD164, CEBPB, HSPB8, CREG1, TIMP3, ARFGEF2, GPD2, NT5DC2, ANAPC16, SPOP, PLBD1, IMPDH2, BRD1, EIF4G2, TMEM164, GRK7, PHF5A, VPS13A, UBE2F, FBXO34, THNSL2, SLC38A3, SLC4A4, LDLRAD4, RAB8B, C5orf15, CDC37, POLB
Column: ADVS-9999-e78534-s001.xlsx-Supplementary_Table_11-Supplementary_Table_11_Overlap_of_target_genes_and_genes_in_red_module

Genes (85): TOB2, SPRY2, ATF4, DNAJB4, LRPAP1, EIF5B, XPA, FKBP1B, TEAD3, PMS1, ATP1B4, ATXN7, TMEM255A, USP2, AMD1, PPIB, EGLN1, DNAJB6, OTUD1, DUSP1, CARNMT1, EIF3J, NOP56, HSPA4, FUBP1, YWHAG, FKBP4, DYNC1H1, RAVER1, SKIC8, HSPA8, DNAJB1, CHAC1, IFRD1, EXOSC1, KLHL40, ELL, HSP90AA1, ANAPC16, FHOD1, ANKIB1, RSRP1, EIF4G2, MTR, ABRA, JUND, SAT1, HSPA4L, PLBD1, ILF2, NMRK2, ITGB1BP2, ZFP36L1, GADD45B, HSPD1, UBE2D2, MCL1, ANXA6, CXXC5, OPTN, JUN, LAMP2, HERC4, HSPB1, DES, SMIM7, DDIT4, UBQLN1, BRD2, HBEGF, ARRDC2, MSTN, SMYD1, UNC45B, HSPA2, BTG2, CHCHD10, FXR1, SPRED1, BAG3, CREM, DNAJA4, HSP90AB1, HSPB8, HSPB9
Column: ADVS-9999-e78534-s001.xlsx-Supplementary_Table_11-Unnamed_1

Genes (63): MTR, HSPA8, IFRD1, ITGB1BP2, CHAC1, FUBP1, MCL1, LAMP2, FHOD1, PMS1, SMIM7, GADD45B, ANAPC16, JUND, OTUD1, DDIT4, SKIC8, NMRK2, DYNC1H1, BAG3, ATXN7, KLHL40, USP2, OPTN, TMEM255A, ZFP36L1, BTG2, HSPA4L, SPRY2, JUN, DNAJB6, DNAJB4, ANXA6, HSPB1, DNAJB1, DES, EIF4G2, TEAD3, PLBD1, ATP1B4, FKBP1B, CARNMT1, DUSP1, BRD2, CXXC5, DNAJA4, HSPA4, ELL, UBQLN1, HSPA2, HSPD1, SMYD1, SPRED1, HSP90AB1, HSPB8, HBEGF, RSRP1, SAT1, YWHAG, AMD1, ABRA, MSTN, CREM
Column: ADVS-9999-e78534-s001.xlsx-Supplementary_Table_11-Unnamed_2

Genes (13): PAX7, MYMK, TRIM63, MYH6, MYF5, MYOD1, MYMX, MYOG, IGF1, CREM, FBXO32, JUN, MSTN
Column: ADVS-9999-e78534-s001.xlsx-Supplementary_Table_15-Supplementary_Table_15_The_primers_used_in_RT-qPCR_analysis

Paper: PMC13715926
